Paper: PMC8249929
Gene lists read by software from the paper's tables and supplementary files (Rummagene). Names were converted to human gene symbols, whatever the organism studied; row order is not kept.

Column: Table_5.XLSX-Sheet1-Unnamed_9
Caption: of the intersection of the Gray vs. White_1 (FST value, mean = 0.119, range 0.09**5**)  Click here for additional data file
Genes (69): ADCY1 ADGRD1 AKAP6 ANKS1B AUH B4GALT1 BCAR3 BCKDHB BEGAIN BRD10 CCDC112 CDC20B CDC42SE2 CEMIP2 CEP120 CHRNB3 CSNK1G3 CWF19L2 DCP2 FNBP1L FSD1L FYB1 HEMGN HERC4 HNRNPR KAT6B LHFPL2 LVRN MAGI3 MAN1C1 MAPKBP1 MCCC2 MEGF10 MLLT3 NCBP1 NEXMIF NSMAF PAM PAX2 PLCE1 PLXND1 PRKAR2A PRKG2 PSD3 PTGR2 PXK RIOK1 RLIM ROR2 RORB RYR3 SLC16A2 SNCAIP SPINK4 SPTLC1 SRFBP1 ST8SIA4 SYK TACC2 TICAM2 TMC1 TRIM36 TRPM6 TTC21B TTC7B UNC5B VAMP7 ZNF474 ZNF608

Column: Table_4.XLSX-Sheet1-Unnamed_7
Caption: distributions and 103 genes identified in the 253 regions identified by the −ZHp distributions (**Supplementary Tables 4**)  Click here for additional data file
Genes (54): ABCB7 AFF2 ALDH1A1 ANO2 AP3B1 CARM1 CDC14B CDH18 COL4A6 CORO2A DAPK1 DMRT3 ELP1 ESPL1 ESR1 FAM169A FOCAD FREM1 GLIS3 GRIA3 GRIN3A KCNV2 KDM4C LRP1B LURAP1L MINAR2 NAA35 NEXMIF NFIB OCLN PGM5 PLXDC2 PPWD1 RAB11FIP1 RLIM ROBO2 SLC12A9 SLC16A2 SLC1A1 SLC24A2 SMARCA2 ST8SIA4 STAG2 TBC1D2 TBC1D9 TENM1 TICAM2 TMEM8B TRPM3 TRPM6 VAMP7 ZDHHC21 ZNF462 ZNF536

Column: fgene-12-650013.nxml--Gene_symbol
Caption: distributions, four (SLC16A2, AP3B1, SMARCA2, and VAMP7) have previously been associated with animal coloration (**Table 3**)  Genes associated with animal coloration that overlap with the selected regions under detected by the FST or Hp approachAP3B1SLC16A2SMARCA2VAMP7ROR2CSNK1G3CCDC112
Genes (7): AP3B1 CCDC112 CSNK1G3 ROR2 SLC16A2 SMARCA2 VAMP7

Column: Table_2.XLSX-Sheet1-Unnamed_2
Caption: data, we genotyped 28 SNPs from an average of 210 individuals using Sanger sequencing (**Supplementary Tables 2**)  Click here for additional data file
Genes (9): CYYR1 KIT KITLG MAML3 MITF MRPS18A MXRA7 TYRO3 UBE2F
